Paper: PMC11346792
Gene lists read by software from the paper's tables and supplementary files (Rummagene). Names were converted to human gene symbols, whatever the organism studied; row order is not kept.

Column: aging-16-206041-s002.pdf-2-gene-ID
Genes (43): GTF2B NR4A3 LY9 CHMP1B RHOH JUNB TCL1A NR4A1 HSPB1 YPEL5 CD55 CD79A CXCR4 S100A4 HLA-DRB1 RPS26 HLA-DQA2 HLA-DRB5 S100A11 H4C3 VPS37B ZNF331 LAPTM5 HLA-DRA CREM CD74 S100A6 HLA-DQB1 CD83 HERPUD1 HLA-DQA1 HLA-DPA1 LGALS3 GPR18 EZR VPREB3 SLC2A3 RBM38 CSTB PPDPF NR4A2 BTG1 CD37

Column: aging-16-206041-s002.pdf-3-ANXA2
Genes (34): LGALS1 CST3 FCER2 GSTP1 SELENOW CLDN3 S100A14 LYZ HSPA1A PIGR IFI27 GZMB KRT18 PHLDA2 RAC1 KRT8 TSPAN8 CTSB TXN SERPINA1 HSPA6 HSPA1B IFITM3 TIMP1 PERP GPX2 KRT19 EPCAM MZB1 CEBPD IGLL5 MDK S100A10 CEACAM5
